Paper: PMC11062981
Source: Rummagene, which extracts columns of genes from supplementary tables. Genes are given as human symbols even where the study used another organism, and not in the table's order.

Column: 10238_2024_Article_1346.nxml-Table_1-Gene_symbol
Genes (24): HNRNPA2B1, LRPPRC, VIRMA, FMR1, YTHDC1, YTHDF1, YTHDF2, IGF2BP2, IGF2BP1, RBM15, FTO, ZC3H13, HNRNPC, WTAP, IGF2BP3, ELAVL1, METTL14, METTL3, ALKBH3, CBLL1, YTHDC2, YTHDF3, RBM15B, ALKBH5

Column: 10238_2024_Article_1346.nxml-Table_2-Variable
Genes (13): CBLL1, YTHDF2, ALKBH3, WTAP, IGF2BP1, LRPPRC, FMR1, METTL14, YTHDC1, YTHDF3, HNRNPC, RBM15B, IGF2BP3
